Paper: PMC7171686
Gene lists read by software from the paper's tables and supplementary files (Rummagene). Names were converted to human gene symbols, whatever the organism studied; row order is not kept.

Column: 5934821.f1.docx-0-Name
Caption: Table S1: 254 DEGs screened by Limma package and integrated by RRA package from six GEO datasets  Click here for additional data file
Genes (252): ABCB1, ABCG2, ACTG2, ADAMDEC1, ADH1B, ADH1C, AHCYL2, AKAP19, AKR1B10, ANLN, ANO5, ANPEP, APPL2, AQP8, ARL14, ASCL2, ASPM, ATAD2, BCAS1, BCHE, BEST2, BEST4, BMP2, BTNL3, BTNL8, C11orf86, C1orf115, C2CD4A, CA1, CA12, CA2, CA4, CA7, CCDC68, CCL19, CCL23, CCNB1, CD177, CDH3, CDHR2, CDHR5, CDK1, CDKN2B, CDKN3, CEACAM1, CEACAM7, CEMIP, CEP55, CES2, CFD, CHGA, CHI3L1, CHP2, CHRDL1, CHST5, CILP, CKB, CKMT2, CKS2, CLCA1, CLCA4, CLDN1, CLDN2, CLDN23, CLDN8, CLEC3B, CLU, CNN1, CNTN3, COL11A1, CRIPTO, CSE1L, CTHRC1, CWH43, CXCL1, CXCL10, CXCL11, CXCL12, CXCL13, CXCL3, CXCL8, CYP4X1, DEFB1, DHRS11, DHRS9, DLGAP5, DPEP1, DPT, ECRG4, ECT2, EDN3, EGFL6, ENC1, ENTPD5, EPB41L3, EPHX4, ETV4, FABP1, FCGBP, FGL2, FOXQ1, GBA3, GCG, GCNT3, GDPD3, GHR, GPA33, GPX3, GREM2, GTF2IRD1, GUCA2A, GUCA2B, GZMB, HEPACAM2, HHLA2, HMGCS2, HPGD, HSD11B2, HSD17B2, IFITM1, IGH, IL1R2, IL6R, INHBA, INSL5, ITLN1, ITM2C, JCHAIN, KLF4, KLK6, KRT20, KRT23, KRT24, KRT6B, KRT80, LAMA1, LDHD, LGALS2, LGR5, LRP8, LRRC19, MALL, MAMDC2, MAOA, MEP1A, MEP1B, MFAP5, MMP1, MMP12, MMP3, MMP7, MS4A12, MT1E, MT1F, MT1G, MT1H, MT1M, MT1X, MUC2, MUC4, MYC, MYH11, NFE2L3, NMU, NR1H4, NR3C2, NXPE4, OGN, PADI2, PAICS, PAPSS2, PCK1, PCOLCE2, PDE6A, PDE9A, PIGZ, PKIB, PLAC8, PLP1, PLPP1, PMAIP1, PPAT, PPBP, PSAT1, PTPRH, PUS7, PYY, RAD54B, REG1A, REG1B, REG3A, RETSAT, RRM2, RUNDC3B, S100P, SCARA5, SCG2, SCGB2A1, SCGN, SCNN1B, SECTM1, SELENBP1, SELENOP, SERPINB5, SGK1, SGK2, SI, SLC16A9, SLC17A4, SLC26A2, SLC26A3, SLC30A10, SLC35D3, SLC4A4, SLC7A5, SLCO1B3, SLCO2A1, SMPDL3A, SOX9, SPIB, SPINK5, SPON1, SPP1, SRPX, SST, STMN2, SYNM, TCN1, TESC, TEX11, TGFBI, TMEM100, TMIGD1, TMPRSS3, TNFRSF17, TOP2A, TP53INP2, TPX2, TRIP13, TRPM6, TSPAN1, TSPAN7, TTK, TUBAL3, UBE2C, UGT1A1, UGT2A3, UGT2B17, VIP, VSIG2, VSNL1, ZG16

Column: 5934821.f11.docx-0-Gene
Caption: Table S11: three topological parameters calculated for module 2  Click here for additional data file
Genes (17): CLCA1, CLCA4, GUCA2A, GUCA2B, KRT20, MS4A12, MT1E, MT1F, MT1G, MT1H, MT1M, MT1X, SI, SLC26A3, SLC30A10, TMIGD1, ZG16

Column: 5934821.f12.docx-0-id
Caption: Table S12: the univariate Cox proportional hazards regression analysis for train group  Click here for additional data file
Genes (95): ACTL6B, AMH, ASTN1, ATCAY, ATP2B3, ATP8A2, CADM2, CAMKV, CD19, CDH10, CELF4, CFC1, CHGA, CLVS2, CNTNAP4, COL19A1, CREG2, DCAF12L2, DIRAS1, DLL3, DOCK3, DPYSL5, DUSP9, ERBB4, ERICH3, FCER2, FEV, GABRD, GABRG1, GABRG2, GNG8, GPR26, GRIN2A, HPCAL4, IGSF11, INA, ISM2, JPH3, JPH4, KCNB2, KCNC1, KLC3, LHX5, LRRC3B, LY6H, MAFA, MCHR2, MYH2, MYT1L, NRXN1, NTMT2, OTOP3, P2RX2, PAX5, PCDH11Y, PCSK2, PDZD4, PGPEP1L, PIANP, PLD5, POU3F3, POU3F4, POU4F1, PROKR1, RND2, RPH3A, RPRM, SCG3, SFTA2, SH3GL3, SIX2, SIX4, SLC17A7, SLC32A1, SLC39A12, SLC7A14, SLC8A2, SLITRK2, SNAP25, SNCB, SPOCK3, SSTR2, SYT6, TCEAL5, TCL1A, TMEM151B, TMEM270, TMEM59L, TNNT1, TUBB4A, UNC80, VEGFD, VGF, VGLL1, ZNF676

Column: MI2020-5934821.nxml--Gene_symbol
Caption: homeobox protein SIX4 (SIX4), pyroglutamyl-peptidase 1-like protein (PGPEP1L), and paired box protein Pax-5 (PAX5) (**Table 2**)  Prognostic information for the eight genes in train groupHR (95% CI)AMHWBSCR28SFTA2MYH2POU4F1SIX4PGPEP1LPAX5
Genes (8): AMH, MYH2, PAX5, PGPEP1L, POU4F1, SFTA2, SIX4, TMEM270

Column: 5934821.f3.docx-0-up
Caption: Table S3: overlapping DEGs identified between six GEO datasets and TCGA database  Click here for additional data file
Genes (45): ASCL2, C2CD4A, CDH3, CEMIP, CHI3L1, CKMT2, CLDN1, CLDN2, COL11A1, CRIPTO, CTHRC1, CXCL1, CXCL11, CXCL3, CXCL8, CYP4X1, EGFL6, EPHX4, ETV4, FOXQ1, INHBA, KLK6, KRT23, KRT6B, KRT80, LGR5, LRP8, MMP1, MMP3, MMP7, NFE2L3, NMU, PPBP, PSAT1, REG3A, SERPINB5, SLC35D3, SLC7A5, SLCO1B3, SPP1, TCN1, TESC, TGFBI, TMPRSS3, VSNL1

Column: 5934821.f3.docx-0-down
Caption: Table S3: overlapping DEGs identified between six GEO datasets and TCGA database  Click here for additional data file
Genes (166): ABCB1, ABCG2, ACTG2, ADAMDEC1, ADH1B, ADH1C, AHCYL2, AKAP19, AKR1B10, ANO5, ANPEP, APPL2, AQP8, ARL14, BCAS1, BCHE, BEST2, BEST4, BMP2, BTNL3, BTNL8, C11orf86, C1orf115, CA1, CA12, CA2, CA4, CA7, CCDC68, CCL19, CCL23, CD177, CDHR2, CDHR5, CDKN2B, CEACAM1, CEACAM7, CES2, CFD, CHGA, CHP2, CHRDL1, CHST5, CILP, CKB, CLCA1, CLCA4, CLDN23, CLDN8, CLEC3B, CLU, CNN1, CNTN3, CWH43, CXCL12, CXCL13, DEFB1, DHRS11, DHRS9, DPT, ECRG4, EDN3, ENTPD5, EPB41L3, FABP1, FCGBP, FGL2, GBA3, GCG, GCNT3, GDPD3, GHR, GPA33, GPX3, GREM2, GUCA2A, GUCA2B, HEPACAM2, HHLA2, HMGCS2, HPGD, HSD11B2, HSD17B2, IL1R2, IL6R, INSL5, ITLN1, ITM2C, KLF4, KRT20, KRT24, LAMA1, LDHD, LGALS2, LRRC19, MALL, MAMDC2, MAOA, MEP1A, MEP1B, MFAP5, MS4A12, MT1E, MT1F, MT1G, MT1H, MT1M, MT1X, MYH11, NR1H4, NR3C2, NXPE4, OGN, PADI2, PAPSS2, PCK1, PCOLCE2, PDE6A, PDE9A, PIGZ, PKIB, PLAC8, PLP1, PTPRH, PYY, RETSAT, RUNDC3B, SCARA5, SCG2, SCGB2A1, SCGN, SCNN1B, SECTM1, SELENBP1, SELENOP, SGK1, SI, SLC16A9, SLC17A4, SLC26A2, SLC26A3, SLC30A10, SLC4A4, SLCO2A1, SMPDL3A, SPIB, SPINK5, SRPX, SST, STMN2, SYNM, TEX11, TMEM100, TMIGD1, TNFRSF17, TP53INP2, TRPM6, TSPAN1, TSPAN7, TUBAL3, UGT1A1, UGT2A3, UGT2B17, VIP, VSIG2, ZG16

Column: 5934821.f9.docx-0-node1
Caption: Table S9: the protein-protein interactions among overlapping DEGs identified with combined score ≥ 0.4  Click here for additional data file
Genes (126): ABCB1, ACTG2, ADH1B, ADH1C, ANPEP, AQP8, ASCL2, BEST2, BEST4, BMP2, CA1, CA4, CCDC68, CCL19, CCL23, CD177, CDHR2, CEMIP, CES2, CFD, CHGA, CHRDL1, CHST5, CKMT2, CLCA1, CLCA4, CLDN1, CLDN2, CLDN23, CLDN8, CLEC3B, CLU, CNTN3, COL11A1, CTHRC1, CXCL1, CXCL11, CXCL12, CXCL13, CXCL3, CXCL8, DHRS11, DHRS9, DPT, EDN3, ENTPD5, ETV4, FABP1, FCGBP, GCG, GCNT3, GDPD3, GHR, GPX3, GUCA2A, GUCA2B, HHLA2, HMGCS2, HPGD, HSD11B2, HSD17B2, IL1R2, IL6R, INSL5, ITLN1, KLF4, KLK6, KRT20, KRT23, KRT24, KRT6B, KRT80, LGR5, MAMDC2, MAOA, MEP1B, MMP1, MMP3, MMP7, MT1F, MT1G, MT1H, MT1M, MT1X, MYH11, NR1H4, NR3C2, NXPE4, OGN, PAPSS2, PCK1, PLAC8, PLP1, PPBP, PSAT1, PTPRH, PYY, REG3A, SCG2, SCGN, SCNN1B, SELENOP, SGK1, SI, SLC16A9, SLC17A4, SLC26A3, SLC30A10, SLC4A4, SLCO1B3, SLCO2A1, SPP1, SRPX, SST, STMN2, SYNM, TCN1, TGFBI, TMIGD1, TMPRSS3, UGT1A1, UGT2A3, UGT2B17, VIP, VSNL1, ZG16

Column: 5934821.f9.docx-0-node2
Caption: Table S9: the protein-protein interactions among overlapping DEGs identified with combined score ≥ 0.4  Click here for additional data file
Genes (125): ABCG2, ADH1B, AHCYL2, ANPEP, AQP8, BCAS1, BCHE, BEST4, BMP2, CA12, CA2, CA4, CA7, CCL19, CDH3, CDHR5, CDKN2B, CEACAM1, CEACAM7, CES2, CHGA, CHI3L1, CHRDL1, CHST5, CILP, CLCA1, CLCA4, CLDN1, CLDN23, CLDN8, CLEC3B, CLU, CNN1, CRIPTO, CTHRC1, CXCL1, CXCL11, CXCL12, CXCL13, CXCL3, CXCL8, DEFB1, DPT, ECRG4, EDN3, ETV4, FABP1, FGL2, GCG, GPX3, GREM2, GUCA2A, GUCA2B, HMGCS2, HPGD, HSD11B2, HSD17B2, IL1R2, IL6R, INHBA, INSL5, ITLN1, KLF4, KRT20, KRT23, KRT24, KRT6B, LDHD, LGALS2, LGR5, LRP8, MAMDC2, MAOA, MEP1A, MEP1B, MFAP5, MMP1, MMP3, MMP7, MS4A12, MT1E, MT1F, MT1H, MT1M, MT1X, MYH11, NFE2L3, NMU, NR3C2, OGN, PADI2, PCK1, PCOLCE2, PDE6A, PDE9A, PPBP, PYY, REG3A, RETSAT, RUNDC3B, SCG2, SCNN1B, SECTM1, SELENBP1, SI, SLC17A4, SLC26A2, SLC26A3, SLC30A10, SLC4A4, SLC7A5, SLCO1B3, SPINK5, SPP1, SST, STMN2, TCN1, TMIGD1, UGT1A1, UGT2A3, UGT2B17, VIP, VSIG2, VSNL1, ZG16

Column: 5934821.f10.docx-0-Gene
Caption: Table S10: three topological parameters calculated for module 1  Click here for additional data file
Genes (12): CCL19, CXCL1, CXCL11, CXCL12, CXCL13, CXCL3, CXCL8, INSL5, NMU, PPBP, PYY, SST
